Source: Rummagene, which extracts columns of genes from supplementary tables. Genes are given as human symbols even where the study used another organism, and not in the table's order.

Genes (7): GBP1, GBP5, SGK1, GBP6, TAP1, MX1, CD163
Column: 40813_2024_Article_379.nxml-Table_1-Gene; 40813_2024_Article_379.nxml-Table_2-Gene; 40813_2024_Article_379.nxml-Table_3-Gene; 40813_2024_379_MOESM1_ESM.xlsx-Table_S1-Table_S1_Description_of_primers_and_probes_used_for_genotyping_the_studied_genetic_markers

Paper: PMC11337565
